Paper: PMC9518895
Gene lists read by software from the paper's tables and supplementary files (Rummagene). Names were converted to human gene symbols, whatever the organism studied; row order is not kept.

Column: pone.0266161.s002.xlsx-SupTable1_ListSamples-Population
Caption: both contemporary and museum samples combined represents a time span of 50 years. (See **S1 Table**)  Complete list of samples used in this study.(XLSX)  Click here for additional data file
Genes (6): CPSF4 KRT10 SLC26A3 SLC29A1 TXNDC15 UNK
